Paper: PMC4013162 (part 3 of 3)
Source: Rummagene, which extracts columns of genes from supplementary tables. Genes are given as human symbols even where the study used another organism, and not in the table's order.

Column: cc-13-1115-s01.xls-Suppl_Tab1_2-Unnamed_96
Genes (35): RPA3, NSD1, BAX, TCF3, SPDL1, CENPH, STAG2, PHB1, CBFA2T2, FAAP100, THBS1, USP9X, CAMK2D, CEP78, CCNG1, RRM2, AHI1, NFIX, PPARGC1B, BNC1, CCNE2, ZNF248, GTF2H5, ST3GAL4, THRA, DKK1, UBE2B, WWC1, HLCS, TCERG1, CHD6, TRERF1, PSMD14, FANCL, PSMB3

Column: cc-13-1115-s01.xls-Suppl_Tab1_2-Unnamed_97
Genes (35): TFAM, PPARGC1B, KNL1, RPS27A, CRTC1, DCTN3, COL1A1, HLCS, TDP2, AKAP9, BUB1, GLIS2, NPM1, CEP78, TLE2, CDKN2D, CHEK2, SMC1A, HMGN3, SP2, TRIO, FLI1, REV1, JADE2, SMG6, RGS14, ZNF32, COMMD7, RAD50, CENPK, ORC5, SPDL1, CENPI, NUP85, WWC1

Column: cc-13-1115-s01.xls-Suppl_Tab1_2-Unnamed_98
Genes (34): BIRC5, TMEM67, PRKAR1A, TCF4, STAG2, NSD1, MDC1, WWC1, PES1, DCTN3, RGS14, SETMAR, HDAC2, CENPK, FOXO4, ALMS1, UBE2B, INSR, CCNE1, ZHX3, SIRT3, CDK1, ARHGAP22, MAST4, RAD51, SUMO1, POLR3E, NPM1, TP53, SPC24, ANAPC1, KDM3B, TAF9, MPLKIP

Column: cc-13-1115-s01.xls-Suppl_Tab1_2-Unnamed_99
Genes (32): PODXL, REV3L, ZSWIM7, ANAPC11, NUSAP1, TAF9, JMJD1C, SOX9, SPDL1, TAF1, NR3C1, DEAF1, FOXO4, BRPF1, NSD1, SMC1A, CETN3, TGFB1I1, SUPT5H, BRD4, CDK7, ARID5B, ORC4, CNN2, NPM1, PSMD14, HDAC9, RBM38, CCNE2, DNMT1, ZMYND8, SETMAR

Column: cc-13-1115-s01.xls-Suppl_Tab1_2-Unnamed_100
Genes (31): BOD1, FANCG, CENPV, SIRT2, KDM1B, STK32A, SHPRH, E2F6, POLR2L, DHX38, SMARCA4, TAF9, ASCC1, YWHAE, CEP120, HMGA1, PHF8, UBE2E1, ILKAP, ZNF217, TAF1, CENPK, TBX20, HAUS2, NSD1, TNKS, NRBF2, ACTL6A, MED16, PCNA, MED31

Column: cc-13-1115-s01.xls-Suppl_Tab1_2-Unnamed_101
Genes (31): CDC14B, ZNF503, HMGA1, ATXN7, KIF13A, BRPF3, CELF1, GRK6, PHF8, BUB1, BAZ1B, PATZ1, NCOA6, CENPK, PCM1, TAF9, TCF3, LPIN1, TP53, TET1, TUBGCP4, ELOB, TP63, PSMD10, BOD1, HSF2, NUDT1, RRM2, NFIX, TOP3A, PRNP

Column: cc-13-1115-s01.xls-Suppl_Tab1_2-Unnamed_102
Genes (32): CDK19, CRTC1, CENPQ, PRKAA1, RBFOX2, AURKB, MACROH2A2, HAT1, HMGA1, CREBBP, SEC13, ANAPC1, TAF9, PSMD10, AP5Z1, FOXO4, SOD1, TBPL1, FOXC1, PLCB1, RPS27A, USP8, RDM1, GATA4, GTF2F1, MMS19, HSF2, TACC1, NCOR1, ACTL6A, KLHDC3, CNOT12

Column: cc-13-1115-s01.xls-Suppl_Tab1_2-Unnamed_103
Genes (31): E2F6, PLK2, PRPF19, ASF1A, CCNB2, HMOX1, SGO1, RPA3, SORBS3, H2AC6, NR3C1, YEATS2, MAPK3, DYRK1B, STAG2, TBPL1, CLASP1, CENPQ, MYH10, LDB1, ALMS1, SREBF1, PHB1, PPARG, NUP43, CCNE1, TFAP2A, LRRCC1, ZMIZ1, HSF2, RBM38

Column: cc-13-1115-s01.xls-Suppl_Tab1_2-Unnamed_104
Genes (30): TFAP2A, SUPT5H, ABLIM1, NCOR1, DNMT3A, BCL2L1, NUDT21, MYB, AKT2, BRCC3, POLR2F, SMARCC1, ZWILCH, TDP2, KDM1B, FBXO5, ORC4, CTNNB1, ZNF518A, PSMD14, ZNF703, POLM, H2AC11, RECQL5, TBPL1, CCNH, TTK, TMEM67, PCGF2, CPSF7

Column: cc-13-1115-s01.xls-Suppl_Tab1_2-Unnamed_105
Genes (29): H2BC17, E2F5, CENPV, TAF11, BAZ1B, TFAP2A, H2AC6, C1D, TDP2, MAPK1, BAG6, GANAB, SMC1A, ACVR1, BAALC, SON, SMAD3, NR1D1, TIAL1, WDR82, PMS1, TAF1C, NOLC1, DYNLT1, KIF25, ERCC2, LIMD1, STK10, MED16

Column: cc-13-1115-s01.xls-Suppl_Tab1_2-Unnamed_106
Genes (30): CHEK2, TAF11, BAG6, SF1, PSMD10, MED30, PRKD2, TBC1D31, TEAD1, SPC25, MPLKIP, E2F6, EHMT2, STAT3, SUFU, RFC4, TOP3A, BAP1, H2AC11, SUMO1, TRERF1, TDP2, SKIL, CSNK1D, KIF23, HIC1, BTG3, TCF3, BRD2, HMGA1

Column: cc-13-1115-s01.xls-Suppl_Tab1_2-Unnamed_107
Genes (29): TRERF1, THRA, SUPT3H, RGS12, PML, SMARCA4, HDAC4, SKA2, TUBA4A, ADCY3, MTUS1, LPIN1, SETMAR, HDAC5, MSL2, MAPK8IP1, RELA, EHMT2, GTF2F1, ZNF639, H2BC17, POLB, TTK, CDK6, CDC45, KLHDC3, MXI1, TAF11, HR

Column: cc-13-1115-s01.xls-Suppl_Tab1_2-Unnamed_108
Genes (29): SRF, NFIX, BCR, ZC3HC1, PARP3, UBE2V2, EPAS1, TRERF1, REST, PSMA4, MED23, SOX9, PHB1, TCF7L2, PRKDC, SUPT3H, BUB1, MAP3K4, CEP78, CREB3L1, PLCB1, FOSL1, YEATS2, ERN1, DNMT1, HMGN3, HLTF, HMGA1, NUP43

Column: cc-13-1115-s01.xls-Suppl_Tab1_2-Unnamed_109
Genes (30): GZF1, ACTL6A, CHEK2, HDAC2, TACC1, CENPQ, CILK1, TCF4, RHOQ, SUPT3H, GINS1, ANAPC1, FANCI, MED31, RFC4, CSNK1D, GATAD2A, CITED2, TP63, NOAZFP, BRPF3, RPS6KA4, DYRK1B, PSTK, MRPL11, MED23, TBL1X, FBXO5, DCTN3, POLR2K

Column: cc-13-1115-s01.xls-Suppl_Tab1_2-Unnamed_110
Genes (29): PRIM2, MAPRE1, CDK19, TP53, CITED2, NDC80, DYNLT1, CBFA2T2, CSRNP3, LRRCC1, CLASP1, SMARCA4, MED23, UBA3, ING2, PSMD2, REST, HDAC9, ZFPL1, AKT2, PES1, NSMCE2, FOXO4, TRDMT1, TLN1, CENPQ, RBM4B, INO80, CCNE1

Column: cc-13-1115-s01.xls-Suppl_Tab1_2-Unnamed_111
Genes (30): ERCC2, MPLKIP, CITED2, DPF2, ECPAS, ADNP, H1-2, CCNE2, CEP192, PDS5A, NCOR1, POLR2H, ORC4, MRPL21, NFIX, PCNA, HDAC9, DNAJC1, BAX, MED12, CBX3, PRKDC, AEBP1, FOXP1, UBE2E1, ITGA6, ING2, STK17A, ASF1A, OIP5

Column: cc-13-1115-s01.xls-Suppl_Tab1_2-Unnamed_112
Genes (29): NIF3L1, SCYL1, TCF3, ABCA2, BCL2L1, ARPP19, WWTR1, KMT2E, EYA1, PRKD2, CRTC1, ARRB1, SKA1, MYB, SREBF1, TAF1, HDAC9, AEBP1, CTBP1, ZMIZ2, TP63, ZNF248, HGF, DSN1, LIMK1, ACVR1, CKS2, H2AZ1, MLF1

Column: cc-13-1115-s01.xls-Suppl_Tab1_2-Unnamed_113
Genes (29): MAD2L1, HOPX, TXNL4A, H1-3, BCOR, IGHMBP2, LONP1, KMT2E, PSMD6, MECOM, CDK6, UXT, PCGF2, FHL2, ING3, COMMD7, AEBP1, DCTN3, LPIN1, RAD54B, AURKA, SKIL, ZMIZ2, ALG8, ORC6, ZNF254, ZNF32, H1-2, SPC25

Column: cc-13-1115-s01.xls-Suppl_Tab1_2-Unnamed_114
Genes (28): RRM2B, NR1D1, ZC3HC1, H2BC11, NARS2, ANKRD49, NOTCH1, MED14, ABRAXAS1, TIGD4, G6PD, CPA4, ASTE1, DNMT1, CYLD, CCNE1, ZHX3, KMT2E, PSMD2, CDC45, ACVR1, ARHGAP22, ZMIZ2, RBPJ, PRKAG2, SND1, EPAS1, TUBA4A

Column: cc-13-1115-s01.xls-Suppl_Tab1_2-Unnamed_115
Genes (29): STAT3, IKBKB, BAZ1B, KATNB1, TP63, USP9X, H1-3, KMT2E, CREBZF, JMJD1C, ZMYND8, UBE2E1, ZNF345, REST, H2AZ1, CDKN2D, TNKS, SND1, PPP1R15A, KMT2A, ERCC6L2, HMGB2, RHOQ, PSMD10, H2BC12, PLCB1, ATR, MSTN, TRIM24

Column: cc-13-1115-s01.xls-Suppl_Tab1_2-Unnamed_116
Genes (29): CDC25A, ZNF217, KDM7A, SUPT5H, CENPU, PPP2R1A, ERCC2, HDAC4, PSMD2, CSRNP3, FANCG, FLNA, STAG2, HINFP, TRIM24, CAVIN1, GINS1, ZMAT3, ASCC1, CDH13, PPP1R10, LRRCC1, PBK, SND1, CWC15, NFKB1, MAD2L1, TBX20, H2BC11

Column: cc-13-1115-s01.xls-Suppl_Tab1_2-Unnamed_117
Genes (28): MED16, MAPK3, MAVS, TNRC6B, CTBP1, CCNB1, RFC4, NRG1, SEC13, RPS25, NME6, ZNF503, MAPRE1, H2BC12, FBXW7, RRM2, TCF3, TIRAP, CDC14B, SMC1A, ITGA6, DAXX, TRIM24, TBX20, PBK, UBTF, PRKDC, EZH2

Column: cc-13-1115-s01.xls-Suppl_Tab1_2-Unnamed_118
Genes (27): NRG1, ETS1, CENPH, KMT2C, CDKN2D, MMS19, PLCB1, PCNA, FLI1, HOPX, PATZ1, ZNF236, SGO1, TBX20, RAD54B, NIF3L1, ENY2, SETX, MELK, SPATA18, BRD7, TCF3, HMGB2, USP19, BAG6, HMGN3, RPS27A

Column: cc-13-1115-s01.xls-Suppl_Tab1_2-Unnamed_119
Genes (27): BAP1, EHMT2, DSCC1, HDAC2, TSN, DAPK1, BRCC3, FHL2, DNMT1, LDB1, DSN1, MBD1, GORASP1, NFRKB, MSH3, ELP3, NAE1, MED30, NEIL3, RBFOX2, CENPU, ELF2, ENY2, SS18L1, NRG1, SIRT3, SPC24

Column: cc-13-1115-s01.xls-Suppl_Tab1_2-Unnamed_120
Genes (26): PSMD6, PPARG, XRCC4, BRD4, CDK9, HMGB2, FANCB, NIPBL, ABRAXAS1, AURKA, NCOA6, ABLIM1, TCF4, DEAF1, HAT1, CKS2, CITED2, MPHOSPH6, ACVR1, MED30, SUPT3H, ENY2, ASH2L, STRAP, CDC25A, HR

Column: cc-13-1115-s01.xls-Suppl_Tab1_2-Unnamed_121
Genes (27): POLR2L, RUNX1, AKT2, NCOA2, SMC1A, NIPBL, SHPRH, PMS1, UBE2D3, ARID3A, MSTN, SIRT2, HMGN3, MED21, UBA3, HR, ENG, ENY2, PSMD6, CTNNB1, RAD50, CDC45, MED30, CENPP, GINS2, FBXO4, TIAL1

Column: cc-13-1115-s01.xls-Suppl_Tab1_2-Unnamed_122
Genes (27): ATR, LIMD1, BMAL2, SMARCAL1, CCNA2, UBA3, TEF, CDKL5, HR, ERF, CCNB1, RRM2, HUWE1, NCOA2, NUP43, UBE2B, APBB1, NSD3, TEAD1, DCTN3, HMG20B, ISL1, MYH9, HDAC2, HDAC4, MIS12, NFIB

Column: cc-13-1115-s01.xls-Suppl_Tab1_2-Unnamed_123
Genes (26): NCOA2, CCNL1, SKIL, ATF1, NFIB, NFIX, USP9X, HMGB2, CBX3, PSMD2, CENPH, RPS27A, CAPRIN1, ATRX, CDK16, ALX4, SREBF2, PSMB3, MAVS, DNMT3A, CEP70, ERCC2, SPDL1, SHPRH, UBE2B, TBL1X

Column: cc-13-1115-s01.xls-Suppl_Tab1_2-Unnamed_124
Genes (26): MAPK8IP1, PHF21A, ZNF639, TBL1X, HDAC9, EYA1, NR4A1, PLCB1, NUP85, FANCL, CENPI, NSD1, NFIB, NIPBL, MECOM, ZMIZ2, SEC13, CUL4B, ZNF85, MSH3, TAF1, ZFX, PRKD2, MAPK1, RFC4, ALMS1

Column: cc-13-1115-s01.xls-Suppl_Tab1_2-Unnamed_125
Genes (26): YEATS2, HTT, RFC4, STAG2, BIRC5, ZNF345, PSMD14, CASK, TBL1X, CENPP, ZFX, CREB3L1, CENPK, MRTFA, CDK7, TRIM24, CBX3, SS18L1, REV1, DBP, MEF2C, MED12, SF1, EIF4B, SGO1, RAD50

Column: cc-13-1115-s01.xls-Suppl_Tab1_2-Unnamed_126
Genes (25): ZFX, EHMT1, RPA3, GORASP1, KMT2E, RPS14, ORC4, ANAPC4, RRM2, MEN1, SMC1A, SUPT5H, BOD1, VEGFB, PHF5A, NCOA6, POLK, TP63, PMS1, UBE2B, SP1, TAF1, ANAPC11, MED12, MAEA

Column: cc-13-1115-s01.xls-Suppl_Tab1_2-Unnamed_127
Genes (24): YWHAE, MED12, ING3, SIRT5, RUNX1, PIR, SUMO1, BRPF1, RPS6KA4, LPIN1, UBA3, TARBP2, BATF2, CCNG2, ANAPC4, E2F6, JADE2, JMY, SCAF1, TAF1, FOXC1, H2AZ2, CDC25A, POLE3

Column: cc-13-1115-s01.xls-Suppl_Tab1_2-Unnamed_128
Genes (24): KDM3B, TAF1, FOXP1, ZNF211, ZFPL1, PPARG, CPA4, PLK4, CXCL8, BAZ1B, PIR, GMNN, ADCY3, TEF, HNRNPA1, H2AC6, PSMD6, GINS1, TP53, MSH3, BCOR, RELA, FOSL2, JADE3

Column: cc-13-1115-s01.xls-Suppl_Tab1_2-Unnamed_129
Genes (24): H2AZ2, SREBF2, FOXP4, H2AC11, EPGN, MED16, EPAS1, FOSL1, HDAC6, PDS5A, PIR, NR2C2, GNAS, DPF2, XRCC4, CEP70, MED14, PTTG1, ORC5, BUB1, BCOR, RPL41, WWTR1, AURKB

Column: cc-13-1115-s01.xls-Suppl_Tab1_2-Unnamed_130
Genes (24): TSPYL2, RBMS2, TNKS, MAPK1, PCNA, TCF3, HCFC1, MYB, SCYL1, MYH10, RAD50, RFC4, BAZ1B, MYD88, ANAPC1, H2BC17, KMT5B, MECOM, BCOR, MED14, SPDL1, CCNG2, PPP3CA, RHOQ

Column: cc-13-1115-s01.xls-Suppl_Tab1_2-Unnamed_131
Genes (22): EHMT2, CAMK2D, RBPJ, UBE2B, TAF1, HMGA1, KDM7A, PLK4, RPS6KB2, NPM1, ANAPC4, GTF2F1, CLASP1, MITF, MED14, CSRNP3, ARRB1, ESCO2, IL2RB, HCFC1, NCOR1, NCOA6

Column: cc-13-1115-s01.xls-Suppl_Tab1_2-Unnamed_132
Genes (22): EZH2, CREBZF, CENPI, CTBP1, MAD2L1, REST, ORC4, ITGA6, POU2F2, KLHDC3, CENPV, DAXX, HCFC1, CPSF6, PTTG1, EAF2, IGHMBP2, NSD1, CCNG2, EIF3E, MRTFA, SOD1

Column: cc-13-1115-s01.xls-Suppl_Tab1_2-Unnamed_133
Genes (21): SMARCAL1, ZBTB38, SLBP, PHF5A, SRF, CCNA2, PICALM, HDAC2, BCORL1, ACVR1, YEATS4, INPPL1, ERCC2, CCNG1, NFKB1, CDC45, TOP3A, DSCC1, KMT2C, CENPK, PLK4

Column: cc-13-1115-s01.xls-Suppl_Tab1_2-Unnamed_134
Genes (21): ANKRD49, TAF9, POLR2F, BCL9L, SPC25, MND1, FOSL2, BRCC3, ANAPC10, CENPQ, ELP3, CTDSP1, BCLAF1, USP22, BRPF1, NPM1, ZNF639, APBB2, CTBP1, CNOT2, CENPP

Column: cc-13-1115-s01.xls-Suppl_Tab1_2-Unnamed_135
Genes (21): ASH2L, DCTN3, ABRAXAS1, E2F6, RBBP7, NR3C1, PRIM2, CENPU, CITED2, USP2, HOPX, PPARG, MRPL42, KMT2A, TUBA4A, PICK1, SKA2, SLBP, TAF9, EPAS1, DVL3

Column: cc-13-1115-s01.xls-Suppl_Tab1_2-Unnamed_136
Genes (21): H1-2, CCNH, MAD2L1, DNMT3A, ELF2, TP63, POLR1B, CENPI, ETS1, BCOR, ERN1, HDAC9, ENY2, PRNP, NIPBL, SNRPF, KDM1B, SETMAR, NR2C2, HINFP, PDS5A

Column: cc-13-1115-s01.xls-Suppl_Tab1_2-Unnamed_137
Genes (20): CDKN1A, NFRKB, TIRAP, HUWE1, CBX3, FHL2, NSD3, HMGB2, PLCB1, CCNA2, MYD88, PPP3CA, CCNB1, EOMES, ELK3, PARP3, CSNK1D, STAG2, H2AC6, CSRNP3

Column: cc-13-1115-s01.xls-Suppl_Tab1_2-Unnamed_138
Genes (21): NCOA2, NDC80, PHF8, H1-3, CENPH, HOXD8, SCAP, CUX1, UTP20, ACTL6A, POLH, MITF, H2AC11, ANAPC10, FLI1, NIPBL, PRDM10, CAMK2D, SMC1A, GINS1, STAT1

Column: cc-13-1115-s01.xls-Suppl_Tab1_2-Unnamed_139
Genes (21): SMARCA1, SIRT3, HDAC4, BMPR2, MYO6, H2BC17, H2BC11, EYA1, SMARCC1, EAF2, ATRX, CDK7, ERC1, CEP192, ISL1, CAV1, FBXW7, POLR2H, MAPRE1, SFSWAP, MAD2L1

Column: cc-13-1115-s01.xls-Suppl_Tab1_2-Unnamed_140
Genes (19): CDKN1B, ASF1A, PTTG1, ZBTB38, DEAF1, TRIM24, ZNF140, PTMA, HPGD, H2BC12, CDC25A, RBM38, SKA1, CENPP, ZXDC, CCNB1, MAVS, CCNA2, HMGA1

Column: cc-13-1115-s01.xls-Suppl_Tab1_2-Unnamed_141
Genes (19): TXNL4A, POLR2L, CCNB1, GTF2H5, PPP1R10, ANAPC10, SRSF7, EHMT1, MRPL51, PCNA, GATA2, GZF1, ZNF639, ATF7IP, ZNF282, UBE2B, BRPF3, FOXP1, CCNG1

Column: cc-13-1115-s01.xls-Suppl_Tab1_2-Unnamed_142
Genes (19): DSN1, SPDL1, SNRPG, CDK7, DVL3, CENPQ, POLE3, ZNF12, TDP2, APBB1, EHMT2, NOP2, ASTE1, STRAP, CNBP, CENPU, NDFIP1, HMG20B, PCNA

Column: cc-13-1115-s01.xls-Suppl_Tab1_2-Unnamed_143
Genes (19): TP63, JADE3, DAXX, JMY, ATR, ALX4, TBX20, AURKA, NSD1, NIPBL, RAB11B, POLR1A, WWTR1, AEBP2, RGS14, YBX3, PRIM2, NCOA6, GNL1

Column: cc-13-1115-s01.xls-Suppl_Tab1_2-Unnamed_144
Genes (19): DROSHA, PHF21A, MECOM, ASF1A, CCNE1, SON, MDC1, RFC4, PTHLH, UBE2B, EOMES, PLK2, NIFK, HDAC6, HMGN3, CCNB1, GLI3, ZMYND8, MED21

Column: cc-13-1115-s01.xls-Suppl_Tab1_2-Unnamed_145
Genes (18): MEF2C, BAG6, EZH2, GXYLT1, HDAC2, SCAP, CENPK, SUPT5H, CCNG1, CDC45, RUNX1, BMAL2, CELF1, RBPJ, TSPYL2, MYB, IWS1, CENPH

Column: cc-13-1115-s01.xls-Suppl_Tab1_2-Unnamed_146
Genes (19): PPP1R15A, REST, ZCRB1, SMARCC1, ZNF425, CCNH, MND1, SF1, CITED2, STAT1, CDK7, NPM1, MYH9, REV3L, IRAK4, RPS14, KIF25, TAF1, CDC45

Column: cc-13-1115-s01.xls-Suppl_Tab1_2-Unnamed_147
Genes (18): ZNF746, MSH3, CENPI, VDR, ZXDC, SIRT5, NEIL3, H1-2, GBX2, MED15, SHPRH, PRKAA1, ARID2, MEN1, CETN3, PPP2R1A, NFKB1, UBE2E1

Column: cc-13-1115-s01.xls-Suppl_Tab1_2-Unnamed_148
Genes (18): HMOX1, PSMB1, BATF2, GATA2, ZNF133, DDX23, NUP43, SMARCD1, CCNH, BCORL1, PRIMPOL, NAA15, GMNN, BOD1, MLF1, RAD50, SORBS3, TCF3

Column: cc-13-1115-s01.xls-Suppl_Tab1_2-Unnamed_149
Genes (19): ATF1, CBX3, ING2, BRCC3, FOXC1, H1-3, TFCP2, UBE2B, E2F3, NRG1, SLBP, CDKN1A, CNBP, NCOA6, CDKN2D, TEF, SKIL, RELA, NUDT1

Column: cc-13-1115-s01.xls-Suppl_Tab1_2-Unnamed_150
Genes (18): GMNN, WWTR1, NR4A1, SPC24, PSMD2, FOSL1, ZHX3, TLR3, RBBP7, FOXP4, ABRAXAS1, ZMIZ2, ZNF703, H2BC11, AP5Z1, POU6F1, PTTG1, SREBF2

Column: cc-13-1115-s01.xls-Suppl_Tab1_2-Unnamed_151
Genes (18): CDKN1A, TRIM24, MRTFA, RBM4B, MYB, ZMYND8, BCOR, ZNF740, HNRNPD, ZBTB10, H2BC12, SEC13, RARG, BRD4, CCNG1, H2AZ1, MECOM, PSMC2

Column: cc-13-1115-s01.xls-Suppl_Tab1_2-Unnamed_152
Genes (18): SP1, PPARG, PPP3CA, CALCOCO1, HUWE1, KMT5B, BAG6, WWP1, UBE2D3, SGO1, ZNF217, TTK, RPA3, RBPJ, SIRT2, EHMT2, SPDL1, CENPQ

Column: cc-13-1115-s01.xls-Suppl_Tab1_2-Unnamed_153
Genes (19): EHMT2, ARRB1, TARBP2, CCNA2, H2AZ2, RGS14, DAXX, REST, NR2C2, BAZ2A, OSR2, PRIM2, DIDO1, PHF8, GORASP1, MDC1, POLM, RRM2, HMGB2

Column: cc-13-1115-s01.xls-Suppl_Tab1_2-Unnamed_154
Genes (18): BAZ1B, SMARCA1, ELF2, NFKB1, HR, RCAN1, MYD88, CCNC, CREBZF, RPS27A, STAT6, TTK, SUPT3H, NAB2, XPO5, CENPU, CDC25A, CENPK

Column: cc-13-1115-s01.xls-Suppl_Tab1_2-Unnamed_155
Genes (16): NAA15, KIF25, PICALM, TSPAN8, ORC5, ALMS1, MAML3, NCOA2, FBXO4, HMGN3, PSMD6, CTNNB1, RUNX1, HDAC2, YEATS4, CCNH

Column: cc-13-1115-s01.xls-Suppl_Tab1_2-Unnamed_156
Genes (18): CETN3, HDAC2, TNKS, CNOT2, CITED2, NUP43, NFYB, RIF1, MTERF3, BCLAF1, MED15, ING2, ASH2L, HMGB2, IFT46, TRAK1, CENPH, CEP70

Column: cc-13-1115-s01.xls-Suppl_Tab1_2-Unnamed_157
Genes (17): FBXO5, TLR3, ESCO2, CEP120, ISL1, POLB, CDK7, MITF, ELK3, CITED2, BCL9L, POLR2F, SHPRH, PSMD14, TRPS1, RFC4, MTERF2

Column: cc-13-1115-s01.xls-Suppl_Tab1_2-Unnamed_158
Genes (17): USP2, ZBTB38, PSMB1, HNRNPD, NSD3, HDAC9, POLK, CDK7, UBE2V2, PRDM4, DYNLL1, PMS1, NFX1, PHF5A, DYNLT1, HTT, BOD1

Column: cc-13-1115-s01.xls-Suppl_Tab1_2-Unnamed_159
Genes (17): DAB2IP, PPP3CA, SMAD5, EIF3E, CBX3, E2F6, POLR2K, SART3, RNF10, DBF4, SKIL, ETS1, JMY, E2F3, ANAPC4, PSMB1, PPARG

Column: cc-13-1115-s01.xls-Suppl_Tab1_2-Unnamed_160
Genes (18): MLXIP, DBF4, CXCL8, CCNA2, ADCY3, RNF14, EHMT1, DSCC1, NFRKB, YEATS2, NSMCE2, DDX54, NR2C2, GMNN, MSH3, KMT2E, PSMC2, CD36

Column: cc-13-1115-s01.xls-Suppl_Tab1_2-Unnamed_161
Genes (18): TP63, ZNF35, XRCC4, MED13L, TOP1MT, ING3, SRRT, KMT2E, PPARGC1B, PRDM10, CDKN1A, AKAP9, ELF2, RAN, GLIS3, PRKDC, BUB1, CCNG2

Column: cc-13-1115-s01.xls-Suppl_Tab1_2-Unnamed_162
Genes (18): PSMC2, CPA4, EOMES, ERC1, EYA1, MAML3, NSD1, KLHDC3, ANAPC1, CUX1, GCN1, RAD50, SFSWAP, NFIB, CENPP, MITF, CAV2, PLK4

Column: cc-13-1115-s01.xls-Suppl_Tab1_2-Unnamed_163
Genes (16): ZNF26, CENPQ, CDKN1B, ZBTB38, UBE2B, SCAP, CLASP1, HMGB2, MND1, CAV1, RAD54B, RPA3, EHMT1, ENG, CDK8, SQSTM1

Column: cc-13-1115-s01.xls-Suppl_Tab1_2-Unnamed_164
Genes (18): NOTCH1, MPLKIP, GTF3A, MLF1, ISL1, SLBP, H2AZ2, ORC4, SMARCC1, NOL6, FIGNL1, ZNF140, ATF7IP, SND1, RRM2B, PRIM2, G3BP1, TAF9

Column: cc-13-1115-s01.xls-Suppl_Tab1_2-Unnamed_165
Genes (18): BAZ1B, CDK7, TRIM24, CCNH, FOXP1, UBR5, PTTG1, TBL1X, CDK6, EXOSC8, DCTN3, STRAP, HGF, PDS5A, TNFRSF1A, TTK, ACVR1, ZNF639

Column: cc-13-1115-s01.xls-Suppl_Tab1_2-Unnamed_166
Genes (18): ING4, HDAC6, MBNL2, POLR2H, SMAD5, MEF2C, ERCC6L2, SPC25, GATA2, KIF4A, ABCB1, ORC5, APBB2, ZNF282, KIF25, KDM7A, NPM1, AEBP2

Column: cc-13-1115-s01.xls-Suppl_Tab1_2-Unnamed_167
Genes (18): FANCG, ZNF12, RNF14, CDK6, PPP3CA, BAG6, MED21, ZNF384, TCEAL7, CENPK, TUBA4A, HMGB1, IRF1, TP63, EZH2, CENPI, RHEB, CNBP

Column: cc-13-1115-s01.xls-Suppl_Tab1_2-Unnamed_168
Genes (18): KMT2C, CAMK2D, STING1, BMAL2, FOXP1, HLTF, RBBP7, STAG2, YBX3, ORC5, PRKAG2, CDC14B, CCNH, TBX20, PPARGC1B, ALG5, PRNP, EHMT2

Column: cc-13-1115-s01.xls-Suppl_Tab1_2-Unnamed_169
Genes (18): PLCB1, MTRF1, IRAK4, NSD1, BCOR, LRP6, GLI3, SETX, ZXDC, WWTR1, GIN1, ELP3, SMC1A, FGF1, ZC3HC1, MAD2L1, ZNF703, NUP43

Column: cc-13-1115-s01.xls-Suppl_Tab1_2-Unnamed_170
Genes (18): KDM1B, SQSTM1, ATRX, PTHLH, FOXO4, TNKS, TMEM67, MED4, NR3C1, ASH2L, GINS1, ARID2, PSMD10, MECOM, FBXO5, EZH2, CCNA2, GATA2

Column: cc-13-1115-s01.xls-Suppl_Tab1_2-Unnamed_171
Genes (17): DYNLT1, TRIM35, MAPRE1, DIS3, MOSPD1, YAF2, SMARCD1, ZNF425, PCM1, RBPJ, TAF1, CNBP, ENY2, ANAPC10, TAF9, FOXC1, H2AC6

Column: cc-13-1115-s01.xls-Suppl_Tab1_2-Unnamed_172
Genes (16): ZNF746, MECOM, FBXW7, E2F3, ATF1, KLF12, H2AC11, REST, CCNH, PRICKLE1, LRRCC1, RBM38, MCTS1, PSMB1, NSD3, THAP1

Column: cc-13-1115-s01.xls-Suppl_Tab1_2-Unnamed_173
Genes (15): BRCC3, DBF4, NFKB1, CENPU, HDAC7, SORBS3, H2BC17, RBPJ, MEF2C, PCNA, E2F5, HMGA1, NR4A1, METTL17, CCNE2

Column: cc-13-1115-s01.xls-Suppl_Tab1_2-Unnamed_174
Genes (16): PBK, IRF1, HMGA1, DSN1, NRG1, NIPBL, TLR3, MRPL52, EIF4B, FANCB, TP53INP1, NCOA2, REST, TAF8, AKAP9, VDR

Column: cc-13-1115-s01.xls-Suppl_Tab1_2-Unnamed_175
Genes (16): CCNE2, ZNF740, KLHDC3, STING1, CCNB1, ZNF703, SRF, EYA1, ZNF641, AURKA, AFF1, CTBP1, NFATC4, SMC1A, PSMC2, BOP1

Column: cc-13-1115-s01.xls-Suppl_Tab1_2-Unnamed_176
Genes (15): RHEBL1, ZBTB10, FGF1, VEGFA, HUWE1, NFKB1, CENPH, HOPX, DSCC1, PRPF39, TMEM8B, RPA3, SP1, SON, POLH

Column: cc-13-1115-s01.xls-Suppl_Tab1_2-Unnamed_177
Genes (16): PPP3CA, LGALS3, CDK7, TARBP2, MPLKIP, CDC45, CEP78, CENPP, CKS2, ATRX, NR3C1, SLBP, WWP1, TFCP2, MYO6, CENPQ

Column: cc-13-1115-s01.xls-Suppl_Tab1_2-Unnamed_178
Genes (15): PSMD10, ASF1A, NAB2, ELF2, EHMT1, PRIM2, NR4A3, OSR2, JMY, ARID4A, POU6F1, FOXC1, MAPK1, HGF, CENPP

Column: cc-13-1115-s01.xls-Suppl_Tab1_2-Unnamed_179
Genes (16): MAML3, E2F3, CHEK2, RARG, MSH3, HMGB2, HR, MYB, ASF1A, POLE3, CUL4B, ABCB1, FUT8, YEATS4, DCTN3, NUP214

Column: cc-13-1115-s01.xls-Suppl_Tab1_2-Unnamed_180
Genes (15): JADE3, RAD50, USP9X, MYH9, CDK6, FCF1, CALCOCO1, FANCG, HMGA1, NCOA2, CNOT2, CDK7, TFAP2A, GTF2H5, HMGB2

Column: cc-13-1115-s01.xls-Suppl_Tab1_2-Unnamed_181
Genes (14): FOXO4, UBE2E1, HDAC6, TDP2, MTERF3, SUB1, ELK3, UBE2B, TAF8, POLR3G, ZNF385A, PTCH1, FOS, TFEB

Column: cc-13-1115-s01.xls-Suppl_Tab1_2-Unnamed_182
Genes (15): TAF1, TCERG1, DYNLL1, EIF5, ORC5, CDC14B, PTTG1, TSPYL2, TRPS1, SRF, H1-2, GNAI2, TRERF1, STAT2, NIPBL

Column: cc-13-1115-s01.xls-Suppl_Tab1_2-Unnamed_183
Genes (14): PPARGC1B, VEGFA, ZC3HC1, CENPI, SUPT3H, ISL1, CCNG1, NFX1, TSC1, OSGEP, RNF10, MLF1, BAZ2A, TAF1

Column: cc-13-1115-s01.xls-Suppl_Tab1_2-Unnamed_184
Genes (15): MLXIP, STAT6, CNOT8, HMGN3, TSPYL2, CDK7, STAG2, ZNF219, MYO6, SPDL1, SKIL, H1-3, DAB2IP, CENPI, TNKS

Column: cc-13-1115-s01.xls-Suppl_Tab1_2-Unnamed_185
Genes (15): SMC1A, PAWR, NPM1, STAG2, EHMT1, FOXO4, PCM1, ASF1A, JMY, H2BC11, PTTG1, SALL2, RAN, HDAC2, PSMD2

Column: cc-13-1115-s01.xls-Suppl_Tab1_2-Unnamed_186
Genes (15): STAG2, RGS14, MYB, SEC13, SFSWAP, LRRCC1, PHF8, RNF14, H2BC12, TAF9, CCDC59, DAD1, CITED2, BCORL1, GLIS3

Column: cc-13-1115-s01.xls-Suppl_Tab1_2-Unnamed_187
Genes (14): RBM23, ZNF26, E2F5, BRCC3, NFIB, PSMD10, ESR1, SGO1, PPARGC1B, PRKAA1, UBE2N, MDC1, CCNH, ZMIZ2

Column: cc-13-1115-s01.xls-Suppl_Tab1_2-Unnamed_188
Genes (14): PBK, PRMT5, ZNF140, NFYB, RBBP7, MEF2C, SMC1A, NSD1, EHMT2, QKI, GORASP1, CENPK, ENG, KMT2E

Column: cc-13-1115-s01.xls-Suppl_Tab1_2-Unnamed_189
Genes (14): CDC25A, TFAP2A, TNFRSF1A, CCNH, SEC23A, BCOR, MTERF2, REV3L, TRIM24, IRF1, NOTCH1, PSMD10, RAD54B, SQSTM1

Column: cc-13-1115-s01.xls-Suppl_Tab1_2-Unnamed_190
Genes (14): INSIG1, TAF9, AFF4, PSMD6, TBL1X, CCNQ, SHPRH, ING4, CCNE2, CETN3, CRY1, SMC1A, GNPNAT1, TFEB

Column: cc-13-1115-s01.xls-Suppl_Tab1_2-Unnamed_191
Genes (14): NR3C1, TBX20, ZFP36L1, CEP120, PRDM4, TRERF1, CCNH, UBA3, HUWE1, NUDT1, ZNF384, DSCC1, HCFC1, RBM3

Column: cc-13-1115-s01.xls-Suppl_Tab1_2-Unnamed_192
Genes (13): HDAC6, A2M, PHF8, CEP78, MEF2C, BOD1, FOXC1, CEP70, GLI3, SUPT3H, CMKLR1, AP5Z1, WARS1

Column: cc-13-1115-s01.xls-Suppl_Tab1_2-Unnamed_193
Genes (12): ATR, DDX54, CKS2, TCEAL7, HMGN3, IRF1, E2F3, BRF1, PPIA, YBX3, BAZ1B, SMARCA1

Column: cc-13-1115-s01.xls-Suppl_Tab1_2-Unnamed_194
Genes (12): GMNN, KDM7A, RFC4, STING1, DBF4, LRP6, HMGA1, SCG5, MED13L, RBBP7, HDAC2, CENPP

Column: cc-13-1115-s01.xls-Suppl_Tab1_2-Unnamed_195
Genes (12): BCOR, FGF1, GATA4, PTHLH, SRSF3, DCTN3, CDKN1A, KMT2E, CITED2, RTF1, KDM2B, MAEA

Column: cc-13-1115-s01.xls-Suppl_Tab1_2-Unnamed_196
Genes (12): FOXP4, YAF2, USP9X, PSMD10, HTT, KLHDC3, SSBP1, RPS14, TCF12, NCOR2, ZMIZ2, IKBKB

Column: cc-13-1115-s01.xls-Suppl_Tab1_2-Unnamed_197
Genes (12): TRIP4, SRF, FOXO4, FOXC1, PRICKLE1, UBC, ANAPC4, MOSPD1, OSR2, KMT2E, RPA3, CENPQ

Column: cc-13-1115-s01.xls-Suppl_Tab1_2-Unnamed_198
Genes (11): FOXP4, PRIM2, HDAC7, ENY2, CYCS, CXCL8, TAF1, PHF3, ZMYM2, SMAD3, TRIM24

Column: cc-13-1115-s01.xls-Suppl_Tab1_2-Unnamed_199
Genes (11): VDR, SAP18, SRF, POLM, CENPI, INSIG1, MED30, CCNG2, GLCE, HSF2, TTK

Column: cc-13-1115-s01.xls-Suppl_Tab1_2-Unnamed_200
Genes (11): PLK4, KIF25, ZNF641, H2AZ2, TBX20, CDK8, MPI, PRKDC, VEGFA, TBPL1, STAG2

Column: cc-13-1115-s01.xls-Suppl_Tab1_2-Unnamed_201
Genes (11): BAG6, MND1, NCOA2, GLI3, MYO6, HMG20A, RHEBL1, BAZ1B, SMC1A, ESR1, GTF3A

Column: cc-13-1115-s01.xls-Suppl_Tab1_2-Unnamed_202
Genes (10): EHMT2, PHF8, TFCP2, FRY, GDF6, BAZ1B, GAK, ARNT2, MYB, TFAP2A

Column: cc-13-1115-s01.xls-Suppl_Tab1_2-Unnamed_203
Genes (11): SLBP, TUBE1, MRPS11, HMGB1, NR4A3, KDM7A, POU6F1, ORC5, PPP1R10, PSMD10, TFAP2A

Column: cc-13-1115-s01.xls-Suppl_Tab1_2-Unnamed_204
Genes (10): SMAD9, RARG, PDS5A, FURIN, POLB, NUP43, DAB2IP, TAF11, GATA4, EHMT2

Column: cc-13-1115-s01.xls-Suppl_Tab1_2-Unnamed_205
Genes (9): FUBP3, MEF2A, IKBKB, FBXO5, MED4, TEAD3, UBE2V2, CALCOCO1, APBB2

Column: cc-13-1115-s01.xls-Suppl_Tab1_2-Unnamed_206
Genes (9): DYNLT1, NOP10, PPP3CA, GLIS3, ZNF385A, OSR2, POLR2K, KLF12, TFEB

Column: cc-13-1115-s01.xls-Suppl_Tab1_2-Unnamed_207
Genes (9): MYCBP2, STAT2, MEIS2, NFIB, PSMB1, NSMCE2, CAMK2D, ENY2, TRERF1

Column: cc-13-1115-s01.xls-Suppl_Tab1_2-Unnamed_208
Genes (9): NFATC4, ENG, TP53BP1, SUPT3H, BAZ2A, PRKDC, MAD2L1, DBF4, MED30

Column: cc-13-1115-s01.xls-Suppl_Tab1_2-Unnamed_209
Genes (9): CCNA2, ARID4A, HMGN3, MED23, NOTCH1, STAT6, AKAP9, MYEF2, PRKDC

Column: cc-13-1115-s01.xls-Suppl_Tab1_2-Unnamed_210
Genes (10): EYA1, PSMC2, COPS2, NCOA2, TBL1X, FOS, HDAC2, CITED2, PAWR, ANAPC10

Column: cc-13-1115-s01.xls-Suppl_Tab1_2-Unnamed_211
Genes (10): GDF6, KMT2E, RSL24D1, FOXO4, AEBP1, RAD54B, JDP2, FBXW7, MED23, CCDC59

Column: cc-13-1115-s01.xls-Suppl_Tab1_2-Unnamed_212
Genes (10): ZNF138, CENPU, GTF2A2, RRM2B, NR4A3, CITED2, SIVA1, UBE2N, MED12, RPA3

Column: cc-13-1115-s01.xls-Suppl_Tab1_2-Unnamed_213
Genes (10): FBXO5, TAF1, ZNF219, RPS27L, DAB2IP, MPLKIP, NIPBL, TOP1MT, ZNF92, NFYB

Column: cc-13-1115-s01.xls-Suppl_Tab1_2-Unnamed_214
Genes (10): FUBP3, MTERF2, MED14, CHD8, HGF, BNC1, ERBIN, GTF2IRD1, CENPP, HDAC9

Column: cc-13-1115-s01.xls-Suppl_Tab1_2-Unnamed_215
Genes (10): ZMIZ2, GLIS3, CCNB1, NDP, CRY1, ERCC6L2, SEC11A, GTF2I, ABCB1, SALL2

Column: cc-13-1115-s01.xls-Suppl_Tab1_2-Unnamed_216
Genes (10): CENPH, ELK1, TARS3, NFIB, GTF2IRD1, EHMT1, PRMT5, PRDM4, CDK6, BUD31

Column: cc-13-1115-s01.xls-Suppl_Tab1_2-Unnamed_217
Genes (9): BUD31, CDK7, ENG, SNRNP25, NFIB, ZKSCAN5, CMKLR1, EAPP, TFE3

Column: cc-13-1115-s01.xls-Suppl_Tab1_2-Unnamed_218
Genes (10): NOTCH1, ZKSCAN1, ALKBH2, SNX6, PHF8, JMY, CUX1, ORC5, TBL3, FANCG

Column: cc-13-1115-s01.xls-Suppl_Tab1_2-Unnamed_219
Genes (10): NOL8, SMARCA1, ZC3HC1, ATXN2, CAV1, MSH3, GLIS2, TBL1X, SIX4, TRIM24

Column: cc-13-1115-s01.xls-Suppl_Tab1_2-Unnamed_220
Genes (10): ETV1, DDX54, INSIG1, EEF2K, CDC14B, MOSPD1, RHEB, RAD50, ZFP36L1, FOXO4

Column: cc-13-1115-s01.xls-Suppl_Tab1_2-Unnamed_221
Genes (8): TBX20, MED12, MED13L, POLR3E, UBE2B, POLE3, BRF1, PRKAG2

Column: cc-13-1115-s01.xls-Suppl_Tab1_2-Unnamed_222
Genes (8): GCN1, TNKS, SETX, GLI3, FUS, TAF1, RTF1, PTTG1

Column: cc-13-1115-s01.xls-Suppl_Tab1_2-Unnamed_223
Genes (9): BAZ1B, KDM2B, GATA4, TCF12, CCNG1, TSPYL2, PCM1, TGFB1I1, MED14

Column: cc-13-1115-s01.xls-Suppl_Tab1_2-Unnamed_224
Genes (9): NCOR2, SPDL1, TRIP4, CENPI, SORBS3, CYLD, LRRCC1, NDP, ZNF3

Column: cc-13-1115-s01.xls-Suppl_Tab1_2-Unnamed_225
Genes (9): SMAD3, NOL3, ELP3, BRCC3, GATA4, ELK1, E2F5, NPM1, UBC

Column: cc-13-1115-s01.xls-Suppl_Tab1_2-Unnamed_226
Genes (9): PBK, POLR3D, ZMYM2, PML, ZBTB10, TFE3, RGS14, FANCB, DHX38

Column: cc-13-1115-s01.xls-Suppl_Tab1_2-Unnamed_227
Genes (9): ASH2L, ARID3B, PHF8, RBBP7, OSR2, PRKAA1, RAD54B, CTU2, SAP18

Column: cc-13-1115-s01.xls-Suppl_Tab1_2-Unnamed_228
Genes (9): HMG20A, MED30, CCNE2, SMARCA1, CDK8, E2F5, SMC1A, ELOB, PLK2

Column: cc-13-1115-s01.xls-Suppl_Tab1_2-Unnamed_229
Genes (9): MOSPD1, HUWE1, TP53INP1, PRKDC, POLR2K, GTF3A, CREBBP, MORF4L1, CENPK

Column: cc-13-1115-s01.xls-Suppl_Tab1_2-Unnamed_230
Genes (9): HCFC1, ATRX, FRY, POC5, PARN, ARNT2, DSCC1, MED30, NCOA2

Column: cc-13-1115-s01.xls-Suppl_Tab1_2-Unnamed_231
Genes (8): ELOC, NDFIP2, CUL4B, MAPK3, CEP78, CCNH, HSF1, ZNF592

Column: cc-13-1115-s01.xls-Suppl_Tab1_2-Unnamed_232
Genes (8): ZNF710, HR, DNASE1L1, TRPS1, CKS2, CETN3, MBNL2, NUDT21

Column: cc-13-1115-s01.xls-Suppl_Tab1_2-Unnamed_233
Genes (7): EGR3, NFX1, CEP120, CRTC3, CENPP, HMGB1, CNOT1

Column: cc-13-1115-s01.xls-Suppl_Tab1_2-Unnamed_234
Genes (7): NR4A3, MEF2A, BOD1, DCTN3, SMAD9, MPHOSPH6, THAP1

Column: cc-13-1115-s01.xls-Suppl_Tab1_2-Unnamed_235
Genes (7): TSC1, DAB2IP, ELOC, TAF1C, E2F3, MTRF1, MEIS2

Column: cc-13-1115-s01.xls-Suppl_Tab1_2-Unnamed_236
Genes (7): EHMT1, MED4, HIC1, INO80, GMNN, RUNX1T1, USP9X

Column: cc-13-1115-s01.xls-Suppl_Tab1_2-Unnamed_237
Genes (7): GLIS3, CDKN1A, THRA, KLF12, TP53BP1, FOXO4, TRPS1

Column: cc-13-1115-s01.xls-Suppl_Tab1_2-Unnamed_238
Genes (7): NFX1, TAF1, NFIB, RFX7, MYCBP2, CASC3, KLHDC3

Column: cc-13-1115-s01.xls-Suppl_Tab1_2-Unnamed_239
Genes (7): SLTM, CENPQ, NR4A3, RPL27, ELP1, NGDN, CENPI

Column: cc-13-1115-s01.xls-Suppl_Tab1_2-Unnamed_240
Genes (7): ENG, GTF2A2, CDK9, NFATC4, STAG2, PRIM2, DHX8

Column: cc-13-1115-s01.xls-Suppl_Tab1_2-Unnamed_241
Genes (7): SOX9, FUBP3, TTK, SMC1A, TLE3, ARID4A, NOTCH1

Column: cc-13-1115-s01.xls-Suppl_Tab1_2-Unnamed_242
Genes (7): ABCA2, RPL38, BNC1, PHF8, FOS, KIF25, GLIS3

Column: cc-13-1115-s01.xls-Suppl_Tab1_2-Unnamed_243
Genes (7): NFIB, JDP2, TRAF7, MRPL58, PSMD10, TBL1X, KIF13A

Column: cc-13-1115-s01.xls-Suppl_Tab1_2-Unnamed_244
Genes (6): GLIS2, MED31, REXO4, MDC1, FOXO4, EIF5

Column: cc-13-1115-s01.xls-Suppl_Tab1_2-Unnamed_245
Genes (6): ATF7IP2, TP53, SIVA1, MED12, BAG6, SCML1

Column: cc-13-1115-s01.xls-Suppl_Tab1_2-Unnamed_246
Genes (6): RPL26, TAF1, EHMT2, ZNF219, FOXO4, ZNF48

Column: cc-13-1115-s01.xls-Suppl_Tab1_2-Unnamed_247
Genes (6): CHD8, CILK1, ELAC2, RBBP7, MED12, TGFB1I1

Column: cc-13-1115-s01.xls-Suppl_Tab1_2-Unnamed_248
Genes (6): SALL2, TAF1, NCOR1, CDK19, CYLD, BCOR

Column: cc-13-1115-s01.xls-Suppl_Tab1_2-Unnamed_249
Genes (6): SREBF1, IRX3, TUBE1, MED14, PRMT5, PIR

Column: cc-13-1115-s01.xls-Suppl_Tab1_2-Unnamed_250
Genes (6): EAPP, SDF2, ZFP90, NUP43, MED14, ELK1

Column: cc-13-1115-s01.xls-Suppl_Tab1_2-Unnamed_251
Genes (6): FBXO5, WWP2, ELK1, PCGF2, SNX6, TFE3

Column: cc-13-1115-s01.xls-Suppl_Tab1_2-Unnamed_252
Genes (6): ZFP1, PSMD10, SIX4, DYNLT1, RPL23, TFE3

Column: cc-13-1115-s01.xls-Suppl_Tab1_2-Unnamed_253
Genes (6): MOSPD1, NR1D1, SMARCA1, PSMB1, ZFP36L1, HSBP1

Column: cc-13-1115-s01.xls-Suppl_Tab1_2-Unnamed_254
Genes (5): STAT3, DBF4, ZNF469, HCFC1, ALKBH1
